Paper: PMC11150407 (part 7 of 37)
Gene lists read by software from the paper's tables and supplementary files (Rummagene). Names were converted to human gene symbols, whatever the organism studied; row order is not kept.

Column: 41467_2024_48953_MOESM6_ESM.xlsx-Table_S3-3-Unnamed_23
Genes (488): ABAT, ABRAXAS1, ACACB, ACADL, ACVRL1, ADRA1B, ADRB1, ADRB2, AGER, AGTR1, AHR, AICDA, AKAP3, AKT1, AKT3, ALK, ALOX5, AP2A1, AQP1, AQP4, AQP7, AQP9, ARHGEF1, ARRB2, ASCL1, ATF1, ATF4, ATG5, ATM, ATP2A2, ATP2C1, AURKA, AURKB, B2M, BARX1, BAX, BCAR1, BCL2, BCL2A1, BCL2L11, BDKRB2, BEST1, BGLAP, BIRC2, BIRC3, BMI1, BMP2, BMPR1B, BRCA1, BRCA2, BRD8, C3, C5, CA6, CACNA1C, CACNG2, CALCA, CALCRL, CAMK1, CAMK2A, CAMKK1, CAPN10, CARD11, CASP1, CASP10, CASP2, CASP3, CASP7, CASP8, CASP9, CBL, CCL27, CCL3, CCNB1, CCND1, CCNT1, CCR3, CD200, CD22, CD274, CD34, CD36, CD3D, CD3E, CD3G, CD4, CD40, CD44, CD46, CD47, CD80, CDC42, CDC45, CDC73, CDH1, CDK2, CDKN1A, CDKN1B, CEBPA, CEBPB, CENPO, CFL1, CFTR, CHEK2, CHRM1, CIB2, CLCN2, CLIC1, CLINT1, CNTFR, CNTRL, COL18A1, CPM, CR2, CREB1, CREM, CRHR1, CRLF2, CRY1, CRYAA, CSF1, CSF2, CSF3, CSPG4, CSRP3, CTLA4, CTNNB1, CTSK, CUL1, CXCL1, CXCL2, CXCL8, CXCR1, CXCR4, CXCR5, CYCS, CYP1A2, CYP26B1, DAG1, DCAF1, DDR1, DEFB4A, DEPTOR, DERL2, DHH, DLL1, DOCK1, DRD2, DSG2, DTL, DVL1, E2F1, E2F4, EDC4, EEA1, EGFR, EGR1, EIF4EBP1, ELANE, ELK1, ELK4, ELP1, EPHA2, EPO, ERBB2, ESR2, EXOC2, F2R, FADD, FAS, FASLG, FCGR2B, FCGR3A, FGF9, FGFR2, FLT3LG, FLT4, FOLR1, FOS, FOXA2, FOXC1, FOXO1, FOXO3, FRAT1, FST, GABPA, GATA2, GHSR, GJA1, GJB3, GLS, GNA11, GNA12, GNAQ, GNAS, GNRH1, GRB2, GRM5, GRP, GSK3B, GYS1, HADH, HAMP, HBEGF, HESX1, HEY2, HGF, HIF1A, HK2, HMGB1, HOXA9, HOXB7, HP, HR, HRAS, HRH2, HSD17B2, ICAM1, ICAM2, IDO2, IFNA1, IFNAR2, IFNB1, IFNG, IFNL3, IFT54, IGF1R, IGFBP2, IKBKB, IL12A, IL12B, IL17F, IL1B, IL1RAP, IL21, IL21R, IL2RG, IL36A, IL4, IL6, IL6R, IL6ST, ILK, INHA, INPPL1, INS, INVS, IQGAP1, IRAK1, IRF3, IRF4, IRF7, IRS2, ITGA2B, ITGAL, ITGB1, ITGB3, ITGB6, ITPR1, JAK1, JAK2, JAK3, JAM3, KDR, KIF3A, KLKB1, KRAS, LAMP1, LAMTOR1, LAMTOR3, LAT, LEP, LEPR, LPCAT1, LRP1, LRP5, LRP6, LSP1, LTA, LTF, MALT1, MAML1, MAML3, MAP2K2, MAP2K3, MAP2K4, MAP2K6, MAP2K7, MAP3K14, MAP3K20, MAP3K5, MAP3K7, MAP3K8, MAPK1, MAPK14, MAPK3, MAPK8, MAPK9, MARK2, MBL2, MCL1, MDK, MDM2, MECP2, MET, MIF, MKNK1, MLANA, MLST8, MME, MMP14, MRC1, MRE11, MS4A2, MTA1, MTHFR, MXI1, MYB, MYC, MYH15, MYH6, MYLK, NBN, NCSTN, NEUROD1, NF1, NFKBIA, NGFR, NHERF2, NIPAL4, NLRP3, NOD1, NOD2, NOS2, NOTCH1, NOX3, NPHP1, NPHP3, NRAS, NTF3, NTRK3, OXT, P4HA2, PABPC1, PAK1, PAM, PARD6A, PCK1, PCK2, PDCD1, PDE4A, PDGFB, PFN1, PHEX, PIAS3, PIK3CA, PIN1, PLA2G5, PLCB1, PLCB2, PLCG1, POLB, PPARD, PPP1CC, PPP1R1B, PRF1, PRKCE, PRKCH, PROS1, PTEN, PTH1R, PTK2B, PTPN22, PTPN6, PXN, PYCARD, RAB3A, RAF1, RALA, RALGDS, RAP1A, RAPGEF4, RASA2, RASAL1, RASGRF1, RASGRP1, RASSF2, RB1, RB1CC1, RELA, RELB, RELN, REN, RIPK1, RNF19A, ROCK1, ROCK2, RORA, RORC, RPAP3, RPS19BP1, RPS6KA5, RTN4, S100A4, SAA1, SAP130, SAV1, SERPINF1, SFRP1, SGCG, SGK1, SH2D2A, SHC1, SIM2, SIX4, SKP2, SLC17A8, SLC1A2, SLC1A5, SLC27A4, SLC2A2, SLC2A3, SLC3A2, SLC5A5, SMAD2, SMARCD2, SMN1, SMPD1, SNAI2, SNAP25, SOCS3, SOS1, SPN, SPRY2, SRC, SRF, STAT1, STK11, STS, STX1A, TAB1, TAB2, TAC1, TBK1, TBX21, TCF4, TCF7, TERT, TFPI, TGFA, TGM2, THBS1, TIMP2, TLN1, TLR3, TLR4, TLR5, TLR7, TLR8, TLR9, TNF, TNFAIP3, TNFRSF11A, TNFRSF13B, TNFRSF17, TNFSF11, TNFSF13, TNFSF13B, TP53, TP53AIP1, TPM1, TRA, TRADD, TRAF6, TRB, TRPC1, TRPM4, TWIST1, TYMP, UBE2D2, UCP2, VCL, VEGFA, VHL, VIPR1, WAS, WIF1, ZFP36L2

Column: 41467_2024_48953_MOESM6_ESM.xlsx-Table_S3-3-Unnamed_24
Genes (460): AANAT, AATF, ABCC1, ACACB, ACTB, ADCY10, ADORA1, ADRB1, ADRB2, AGPAT2, AGRP, AIFM1, AKT1, ALDH2, ALK, AMHR2, ANKRD1, APBB1, APOE, AQP1, AQP4, AREG, ARF6, ARHGEF1, ARHGEF7, ATF2, ATF4, ATM, ATP2A2, ATP2C1, AURKA, BAX, BCL2, BCL2L1, BDKRB2, BIRC3, BIRC5, BIRC7, BMI1, BMP15, BMPR1A, BMPR2, BNIP3, BRCA1, BRCC3, BTC, C6, CA4, CACNA1A, CACNA1H, CACNG2, CAMKK2, CARD11, CASP1, CASP10, CASP2, CASP3, CASP4, CASP7, CASP8, CASP9, CBFB, CCL2, CCL4, CCN2, CCNB1, CCND1, CCND2, CCR5, CCR9, CD14, CD209, CD247, CD36, CD3D, CD3E, CD3G, CD40, CD40LG, CD44, CD69, CD80, CD86, CDH2, CDH3, CDH5, CDKN1A, CDKN1B, CEBPA, CEBPB, CEBPD, CEP250, CFL1, CHEK2, CLOCK, CNR1, CNTF, COMT, CR1, CREBBP, CRLF2, CRTC2, CSF1, CSF2, CSF3, CSF3R, CTBP1, CTNNA1, CTNNB1, CXCL12, CXCL2, CXCL3, CXCL8, CXCR3, CYCS, CYP11A1, CYP1B1, CYP27B1, CYP2F1, CYP7A1, CYSLTR2, DAG1, DDC, DERL1, DLL3, DMBT1, DOCK1, DPP4, DPYSL2, DRD4, DVL1, DVL2, E2F1, E2F5, ECE1, EDA2R, EFNB2, EGFR, EIF4B, EIF4E, EIF4EBP1, ELK1, ELK4, ELN, EP300, EPAS1, EPO, ERBB2, ERBB4, ESPN, EXT1, FADD, FASLG, FBLN5, FCER1G, FCER2, FCGR3A, FGF18, FGF2, FGFR2, FHIT, FHL5, FLT3LG, FLT4, FOXC2, FOXM1, FOXO1, FOXO3, FRAT1, FZR1, GAPDH, GATA2, GDNF, GJB2, GLS, GNA11, GNA12, GNA13, GNAI1, GNAI3, GNPNAT1, GNRH1, GNRHR, GPAT3, GRAP2, GRB2, GRIA1, GSK3B, HAS2, HAVCR2, HCRT, HEY1, HFE, HLA-DRB3, HLA-DRB5, HMGB1, HRAS, HSPB1, HTR2A, HTR2C, IBSP, ICAM1, IDE, IDO1, IFNA4, IFNG, IFNL2, IFT172, IGF1, IGF1R, IGF2, IL12A, IL12RB1, IL17A, IL17RA, IL18R1, IL1RAP, IL21R, IL27RA, IL2RG, IL36B, IL4, IL6, IL6R, IL6ST, IMPG2, INS, IQGAP1, IRAK1, IRS1, IRS2, ITGA2B, ITGA6, ITGB3, ITPR1, JAK2, KAT5, KCNJ4, KDR, KIF2C, KIF3A, KIF5B, KLK4, KMT2A, KNG1, KRAS, LAMTOR2, LAT, LEF1, LEPR, LMNA, LRP5, LRP6, LRRK2, MAD2L1, MAP1LC3A, MAP2K1, MAP2K2, MAP2K3, MAP2K6, MAP3K13, MAP3K5, MAP3K7, MAPK1, MAPK3, MAPK8, MAPK9, MAPKAP1, MAX, MCAM, MCL1, MDM2, MET, MICA, MMP12, MPL, MPO, MRE11, MS4A1, MS4A2, MT-CO3, MTHFR, MTOR, MYB, MYC, MYH11, MYH7, MYLK, NAB1, NANOG, NCR1, NEFL, NF2, NFE2L2, NGFR, NKX2-1, NLRP3, NOD2, NODAL, NOTCH2, NOTCH4, NOX1, NPHP1, NPHP4, NR2F2, NTF4, OPN1LW, ORAI1, P2RY12, P2RY13, PAK1, PANX1, PATJ, PCK1, PCSK1, PDE4A, PDLIM1, PEX26, PGR, PIK3CG, PIK3R2, PIK3R3, PLCB1, PLCG1, PLK2, PMEL, PMVK, POLE, POT1, PPP1CC, PRKDC, PRKG1, PRTN3, PSEN2, PTEN, PTGER4, PTGS2, PTH1R, PTK2B, PTPN6, PTPRN, PTPRT, PTTG1, PYCARD, RAB8A, RAC1, RAF1, RAP1A, RAPGEF3, RASGRF1, RASGRF2, RASGRP1, RASGRP2, RASGRP3, RBBP4, RBPJ, RELB, RETN, RIPK1, ROCK1, RPS20, RPS6KA5, RPS6KB1, RPTOR, RUVBL1, RXRA, S100A8, SAV1, SCN1A, SDC2, SERPINE1, SERPINF1, SET, SFTPA1, SGCD, SHANK3, SHBG, SHC1, SHH, SIN3A, SLC12A7, SLC1A3, SLC26A4, SLC2A2, SLC5A1, SLC7A11, SLC8A1, SMAD3, SMARCD3, SMC3, SNAP25, SNCA, SOCS6, SOS1, SP1, SP3, SPP1, SRC, SREBF1, SRY, STAT1, STAT5A, STAT5B, STAT6, STK11, STK3, STX1A, STXBP1, SUFU, SYCE1, SYK, TAB1, TAB3, TBX2, TBX21, TBXA2R, TCF4, TFF3, TFRC, TGFA, TGFB1I1, TGFBR2, THRB, THY1, TIMP3, TLN1, TLR3, TLR4, TLR6, TLR8, TLR9, TMEM67, TNF, TNFAIP3, TNFRSF11A, TNFRSF17, TNFRSF18, TNFSF13B, TP53, TP53BP1, TPM1, TRA, TRADD, TRAF3, TRAF6, TRH, TRPC1, TSPO, UCHL1, UCP2, UMOD, VCL, VPREB1, VTCN1, VTN, WASF2, XPC, YY1, ZEB2, ZMYND15

Column: 41467_2024_48953_MOESM6_ESM.xlsx-Table_S3-3-Unnamed_25
Genes (448): ABCD1, ACACA, ACACB, ACSS2, ADCY8, ADRA1A, ADRA1D, AGER, AKAP9, AKT1, AKT2, AMER1, AMHR2, ANKRD1, APBB1, APOE, APP, AQP3, ARHGEF1, ARRB1, ATF2, ATM, ATP6V0C, AURKB, BAG4, BAX, BBC3, BBS9, BCAR1, BCL10, BCL2, BCL2L11, BCL2L2, BDKRB1, BECN1, BGLAP, BID, BIRC5, BLNK, BMI1, BMP2, BMPR1A, BMPR1B, BRCA1, BRCA2, BTC, C7, CAB39, CACNA1A, CACNA1C, CAMK2A, CAPN2, CAPN3, CAPN5, CARD11, CASP1, CASP10, CASP3, CASP5, CASP7, CASP9, CCL2, CCN1, CCN5, CCNB1, CCND1, CCR5, CD274, CD276, CD36, CD3D, CD3E, CD3G, CD40, CD40LG, CD44, CD80, CD86, CDC42, CDH1, CDH2, CDH5, CDKN1B, CDKN2A, CEBPA, CEBPB, CEBPD, CFL1, CGA, CHAF1A, CHD4, CHEK1, CIITA, CLCN4, CLDN1, CNGA1, CNTF, CNTN2, CPLX1, CR1, CREB1, CREBBP, CREM, CRKL, CSF1, CSF1R, CSF2, CSF3, CSF3R, CSRP3, CTLA4, CTNNB1, CTNND1, CXADR, CXCL1, CXCL5, CXCL8, CXCL9, CXCR2, CYP11A1, CYP17A1, CYP1B1, DACH2, DAXX, DBR1, DDR2, DHX36, DLL1, DLL3, DLL4, DSG3, DVL1, DVL2, DYNC1H1, E2F1, EDNRA, EGFR, EIF4E, ELANE, ELK1, ELP1, ENO1, EP300, ERBB2, ERBB3, ERBB4, F2R, FAAH, FARSA, FASLG, FBXO5, FCER1G, FCGR2C, FFAR4, FGF2, FGF4, FGFR2, FLT1, FLT3, FLT3LG, FOXC2, FOXO1, FOXO3, FPR2, FRAT1, FYN, FZR1, GAPDH, GAS6, GATA2, GDF5, GGCX, GIPR, GJB4, GLI2, GNA11, GNA13, GNAI2, GPER1, GRB2, GSK3B, GTF2B, HAS1, HAVCR1, HBEGF, HBP1, HES1, HEY2, HIF1A, HK1, HK2, HMGB1, HNRNPA1, HOXC4, HOXD10, HRH1, HSP90B1, HSPB1, HTR2A, HTR2C, ICAM1, IFNA1, IFNAR1, IFT25, IGF1R, IKBKB, IKBKE, IKBKG, IL1RAP, IL1RN, IL22RA1, IL23R, IL2RG, IL33, IL6, IL6R, IL6ST, INS, INSR, IQGAP1, IRAK1, IRF7, IRS1, IRS2, ITGAL, ITGAM, ITGB3, ITPR1, JAG1, JAK1, JAK2, JAK3, JUND, KCNH2, KDR, KIF17, KIFAP3, KISS1R, KLF15, KLK1, KLRF1, KMT2A, KNG1, KRT19, LAMP2, LAMTOR3, LEF1, LIPC, LRP1, LRP5, LTB4R, LTB4R2, MAD1L1, MADCAM1, MALT1, MAML1, MAP1LC3B, MAP2K1, MAP2K2, MAP2K3, MAP2K4, MAP2K6, MAP2K7, MAP3K14, MAP3K5, MAP3K7, MAPK1, MAPK12, MAPK3, MAPK7, MAPK8, MAPK9, MDM2, ME1, MET, MICB, MIF, MLANA, MLST8, MT-CO2, MTMR2, MXI1, MYC, NCF4, NDEL1, NDP, NEK2, NEU1, NF1, NFE2L2, NHEJ1, NHS, NLRC4, NLRP3, NOD2, NOS1, NOS2, NOS3, NOTCH1, NR4A1, NRTN, NTSR1, OGT, P2RY2, PAK1, PAK2, PCMT1, PCNA, PCSK2, PDCD1, PDGFC, PDLIM7, PDPK1, PEBP1, PELP1, PF4, PGR, PINX1, PLCB1, PLCE1, PLCG1, PLCG2, PMS2, POLB, PPARGC1A, PRDM1, PREX2, PRKCD, PRL, PRSS8, PTEN, PTGDS, PTGS2, PTK2B, PTPN22, PYCARD, RAB25, RAB5A, RAC1, RAD21, RAF1, RAP1A, RASGRF1, RASGRF2, RASGRP1, RASSF1, RBBP4, RBPJ, RDH12, RELA, RELB, RIMS2, RIPK1, RNF5, ROCK1, ROCK2, RPS6KA1, RPS6KA5, RSPO1, RUNX1T1, RUVBL2, RXFP2, S100A8, SCN1A, SERPINA12, SERPINA7, SERPINE1, SERPINF1, SFRP1, SFTPA1, SGK1, SH2B1, SHC1, SHH, SKP1, SLC11A1, SLC18A2, SLC2A4, SLC38A3, SLC3A2, SLC7A11, SLC9A1, SLIT2, SLPI, SMAD2, SMAD3, SMARCB1, SMPD1, SNAI2, SNX4, SOCS3, SOS1, SP1, SPI1, SRC, SREBF1, SRF, STAT1, STAT5A, STAT5B, STAT6, STK3, STK4, STMN3, STX6, STXBP1, SYK, TAB2, TBX21, TEK, TGFA, TGM2, THRA, TIMP1, TLN1, TLR10, TLR4, TLR5, TLR6, TNC, TNF, TNFAIP3, TNFRSF11B, TNFRSF17, TNFSF10, TNFSF11, TNFSF13B, TNNI3, TONSL, TOP2B, TP53, TRA, TRADD, TRAF2, TRB, TRIOBP, TYSND1, UCN, UCP2, UCP3, VDAC1, VIM, VIP, VPS26A, VTN, XDH, XPA, YAP1

Column: 41467_2024_48953_MOESM6_ESM.xlsx-Table_S3-3-Unnamed_26
Genes (423): AARS1, AATF, ABCD2, ACACA, ACP5, ACSS1, ACTB, ACTG2, ACVRL1, ADAMTS19, ADGRE1, ADIPOQ, ADRA1B, ADRB2, ADRB3, AHR, AKAP13, AKT1, ALOX5, APP, AQP1, AREG, ATF1, ATP6AP2, ATR, BAG1, BAK1, BBC3, BBS7, BCAR1, BCL10, BCL2, BID, BLNK, BMI1, BMP15, BMPR2, BRCA1, BRCA2, C9, CALCA, CAMK2A, CAPN2, CARD11, CASP1, CASP12, CASP2, CASP3, CASP5, CASP8, CASP9, CCL2, CCL27, CCL3, CCL5, CCN2, CCN3, CCNB1, CCND1, CCND2, CCND3, CCR5, CCR7, CD200, CD38, CD3D, CD3E, CD3G, CD4, CD40, CD52, CD69, CD79B, CD80, CD86, CDC23, CDH1, CDH2, CDKN1A, CEBPA, CEBPB, CEP290, CFD, CFL1, CHAF1A, CHD4, CHEK2, CHRNA7, CNTF, CRB3, CREB1, CREBBP, CSF2, CSF3, CTF1, CTLA4, CTNNB1, CTSG, CXCL1, CXCL16, CXCL2, CXCL8, CXCR1, CXCR3, CXCR4, CXCR5, CYCS, CYP19A1, DAG1, DAXX, DIABLO, DLL4, DMD, DNM1L, DOCK1, DPYSL2, DVL1, DVL3, E2F1, EDNRB, EFNB2, EGFR, EGR1, EIF4EBP1, ENPP1, EPCAM, EPHA2, EPHA4, EPHB1, EPS8, ERBB2, ERBB3, ERBB4, EYS, F2R, FADD, FAF1, FCER1A, FCER1G, FCER2, FCGR3A, FGF8, FGFR1, FLT4, FOSL1, FOXC1, FOXO1, FOXO3, FST, GABRD, GATA2, GDF9, GHR, GNA11, GNAI1, GNAI3, GNAT3, GPER1, GPI, GRAP2, GRB10, GRB2, GSK3B, HAMP, HDAC9, HES5, HEY1, HK2, HMGB1, HOXA11, HOXC4, HP, HRG, HSPB1, HSPBP1, HTR2B, ICAM1, ID1, IDE, IDO1, IFNA1, IFNAR2, IFNB1, IFNG, IFT25, IGF1, IGF1R, IKBKB, IKBKG, IL12RB2, IL1RAP, IL1RN, IL21R, IL27RA, IL2RG, IL36RN, IL6, IL6R, INS, INSR, IQGAP1, IRAK1, IRS1, IRS2, ITGB1, ITGB3, ITPR1, JAK1, JAK2, JAM2, KAT2B, KAT5, KCNMA1, KDR, KIF3B, KLRK1, KNG1, LAMP2, LAMTOR5, LAT, LBR, LEF1, LGALS8, LIN52, LRP6, MAP2K1, MAP2K2, MAP2K3, MAP2K4, MAP2K6, MAP2K7, MAP3K11, MAP3K5, MAP3K7, MAP3K8, MAPK1, MAPK3, MAPK8, MAPK9, MAPKAPK2, MCL1, MDM2, MECP2, MEF2A, MLYCD, MMP20, MPO, MSLN, MSX1, MT-CO1, MTREX, MYC, MYH10, MYOC, NAPA, NECTIN2, NEK2, NFKBIA, NLRP3, NOD1, NOS1, NOS2, NOTCH1, NOTCH4, NPHP3, NPHP4, NR0B2, NR1I2, NR3C1, NR4A1, NSF, NTF4, NTN1, NTRK1, NUMA1, ODC1, OTX2, P2RY2, PAK1, PANX1, PARD6A, PDE5A, PDGFB, PDPK1, PECAM1, PIAS2, PIK3R2, PIM1, PKP4, PLAU, PLCB1, PLCG1, PLD2, PLK2, PPARGC1A, PPIB, PPP1R9B, PRDM2, PREX2, PRF1, PRKCB, PRKCD, PRKCE, PRKCI, PRKDC, PRKG1, PRL, PROK1, PROM1, PROS1, PSPH, PSTPIP1, PTBP1, PTEN, PTGDS, PTGER3, PTGS2, PTH1R, PTK2B, PTPN22, PTPN6, PTPRJ, PYCARD, RAB11FIP1, RAB3A, RAC1, RACK1, RAF1, RALGDS, RALGPS1, RAP1A, RASGRF1, RASGRP1, RDH11, RELA, RELB, RET, ROCK1, ROCK2, RPS6KA5, RPTOR, S100A8, SAP18, SAV1, SCN1B, SERPINA12, SERPINE1, SGCB, SH2B1, SH3BP2, SH3RF1, SHC1, SKP2, SLC1A2, SLC1A3, SLC1A5, SLC2A1, SLC2A4, SLC38A3, SLC5A1, SLC7A2, SLC8A1, SMAD2, SMAD3, SMAD4, SMARCC1, SMPD2, SOCS3, SOS1, SOX9, SPC25, SPDEF, SPOP, SPP1, SRC, STAB2, STAT1, STAT3, STAT5A, STAT6, STK4, STX12, SYK, TAB1, TAGLN, TCERG1, TCIRG1, TFPI, TGFA, TGM2, TIMP1, TIMP2, TLR4, TLR6, TLR7, TNC, TNF, TNFAIP3, TNFRSF13B, TNFRSF13C, TNFSF11, TNS1, TOP1, TOP2A, TPO, TRA, TRADD, TRAF5, TRB, TREM1, TTR, TXN, UBE2L3, USP2, VIPR1, WASF1, WASF2, WIF1, WNT10B, WNT11, WRN, XAF1, ZDHHC9

Column: 41467_2024_48953_MOESM6_ESM.xlsx-Table_S3-3-Unnamed_27
Genes (406): ABCA4, ABCE1, ABCG2, ACACA, ACACB, ACTB, ACVR1B, ADM, ADRA1B, ADRB3, AHR, AIFM1, AKT1, AKT2, AKT3, ALB, ALOXE3, AMH, ANKRD1, APOE, APP, APPL1, AR, ASCL1, ATF3, ATG101, AXL, BAK1, BAX, BBC3, BCL2A1, BCL2L11, BMAL1, BMI1, BMPR2, BRCA1, BRCA2, BTRC, C1QA, C5, CACNA1C, CAMK4, CAMP, CAPN2, CAPZB, CARD11, CASP1, CASP2, CASP3, CASP8, CASP9, CBL, CCL11, CCL16, CCL2, CCN2, CCNB1, CCNB2, CCND1, CCND2, CCND3, CCR7, CD14, CD207, CD274, CD34, CD38, CD3D, CD3E, CD3G, CD79A, CD79B, CD80, CD86, CDH1, CDH2, CDK20, CDKN1A, CDKN1C, CDKN2A, CEBPA, CEP290, CEP350, CFD, CFL1, CFTR, CIRSR, COMT, CREBBP, CRP, CSF1, CSF1R, CSF2, CTLA4, CTNNB1, CX3CL1, CXCL16, CXCL6, CXCL8, CXCR3, CYP11A1, CYSLTR2, DBH, DDC, DDX3Y, DEFB1, DEPDC5, DNM1L, DRD2, DVL1, DVL3, E2F2, EDNRA, EGFR, EIF4E, EIF4EBP1, ELK1, ELN, EMD, ENO2, EP300, EPAS1, EPB41, ERBB2, ERBB3, FADD, FAS, FASLG, FBXO5, FBXO7, FCER1G, FCGR3B, FGF10, FGF2, FGF21, FGF23, FGF7, FGF9, FH, FLG, FOS, FOXC2, FOXO1, FOXO3, FRAT1, GALT, GATA1, GATA4, GATA6, GBP1, GGA1, GHRHR, GJB6, GNA11, GNA15, GNB1, GPER1, GRAP2, GRB2, GSK3B, GZMB, HAMP, HAS3, HES1, HGF, HIF1A, HLA-A, HLA-C, HMGB1, HMGCR, HNF4A, HRAS, ICAM1, IDE, IFT52, IGF1, IGF1R, IGFBP2, IKBKB, IKBKE, IKBKG, IL12B, IL12RB1, IL12RB2, IL1A, IL1RAP, IL1RN, IL22, IL2RG, IL6, INPP5D, INSR, IQGAP1, IRAK1, IRS1, IRS2, ITGAM, ITGB7, ITPR1, JAK1, JAK2, JAK3, KALRN, KCND2, KDR, KIF3B, KIFAP3, KLK6, KRAS, LAMP1, LAMTOR2, LASP1, LAT, LCP2, LDHA, LDHB, LIPA, LRP5, LRP6, LRRK2, MAD2L1, MAOA, MAP2K1, MAP2K2, MAP2K3, MAP2K4, MAP2K6, MAP3K14, MAP3K5, MAP3K7, MAP3K8, MAPK1, MAPK3, MAPK8, MAPK9, MAPKAPK3, MDM2, MECP2, MEF2C, MICA, MLH1, MLKL, MLST8, MME, MS4A1, MSR1, MSRA, MSX1, MTA1, MTHFR, MYBL2, MYC, MYLK, MYSM1, NCSTN, NEK1, NFKBIE, NGFR, NKX2-1, NKX3-1, NLRP1, NLRP3, NOD1, NOD2, NODAL, NOS2, NOTCH2, NOTCH3, NR0B1, NR1I3, NR3C1, NRAS, NRIP1, OPN3, P2RY2, PAK1, PARD6A, PCDH15, PCK1, PCSK1, PDE4B, PDGFA, PDGFB, PDK2, PDPK1, PGGT1B, PIK3C2B, PIM2, PLAA, PLAU, PLCG1, PLCG2, POLE, PON1, PPARGC1A, PREX1, PRF1, PRKCB, PRKCD, PROS1, PTEN, PTGIR, PTGS2, PTH, PTK2B, PYCARD, RAB11FIP2, RAC1, RAF1, RALA, RAP1A, RASGRF1, RASGRP1, RASGRP3, RASSF3, RB1, RBBP7, RBPJ, RETN, RHO, ROCK1, ROCK2, RPS6KA5, S100A10, S100A9, S1PR2, SCN1B, SCT, SGCA, SH2D2A, SHC1, SHH, SLAMF1, SLC18A2, SLC18A3, SLC1A3, SLC38A5, SLC4A2, SMAD2, SMAD3, SMAD4, SMPD1, SNCG, SOCS1, SOS1, SOX2, SOX3, SPN, SPP1, SRC, SRF, SRPX2, STAT1, STAT3, STAT5B, STAT6, STK3, STX1A, STX2, STX3, STX4, SUMO1, SYK, SYT1, TAC3, TBX21, TBXA2R, TERT, TGFA, THBS2, TIMP1, TIMP3, TLR3, TLR4, TLR5, TLR7, TNC, TNF, TNFAIP3, TNFRSF11B, TNFRSF13B, TNFRSF14, TNFRSF17, TNFSF13, TNFSF13B, TNFSF14, TNFSF15, TNNC1, TP53, TPH1, TPRN, TRA, TRADD, TRAF3, TRAF6, TRPC1, TSHB, TWIST1, UBE2J2, UBE2L3, UBE3A, UIMC1, WASF2, XBP1, XPC, YY1

Column: 41467_2024_48953_MOESM6_ESM.xlsx-Table_S3-3-Unnamed_28
Genes (386): ACACA, ACACB, ADCY6, ADRA1A, ADRB2, AKT1, AKT3, AMELX, APOE, AREG, ARHGAP35, ASIC3, ATF2, ATG7, ATXN3, BAK1, BATF2, BAZ1B, BCAR1, BCCIP, BCL10, BDKRB1, BGLAP, BRCA1, BRCA2, BRIP1, BSG, BTK, BTRC, C3AR1, CACNA1B, CACNA1C, CAMK1, CAMP, CAPN1, CARD11, CASP1, CASP10, CASP3, CASP8, CASP9, CCL11, CCL3, CCL5, CCNB1, CCND1, CCND2, CCND3, CCR4, CCR9, CD1D, CD200, CD247, CD28, CD3D, CD3E, CD40, CD44, CD58, CD79A, CD79B, CD80, CD86, CD8A, CDC26, CDH1, CDKN2A, CEBPA, CEBPB, CENPT, CEP152, CFL1, CHUK, CIRSR, CNDP1, CNTN2, COL18A1, CPB2, CPLX2, CPT1B, CRABP2, CREBBP, CSF2, CSF3, CTNNA1, CTNNB1, CXCL5, CXCL8, CXCL9, CXCR2, CYBB, CYP17A1, CYSLTR1, DFFB, DIABLO, DLL1, DOCK1, DRD2, DVL1, E2F1, EDNRA, EDNRB, EEA1, EFNB1, EGFR, EGR1, EIF4E, ELANE, ELK1, EPAS1, ERBB2, ERBB3, ERBB4, F11R, F2, F2R, FADD, FAS, FCER1G, FGF2, FLT1, FLT3, FLT4, FNIP1, FOS, FOXC1, FOXO1, FOXO3, FRAT1, FYN, GADD45G, GATA4, GIGYF2, GJA1, GLS, GNA11, GNA12, GNA13, GNAQ, GNRHR, GPAT3, GPER1, GRAP2, GRB2, GRIA4, GSK3B, GZMB, HES1, HGF, HIF1A, HK1, HLA-G, HMGB1, HMOX1, HOXA9, HPN, HRAS, HSPB1, HSPB2, ICAM1, ICAM2, ICOS, IFT52, IFT74, IGF1, IGF1R, IGFBP5, IKBKB, IKBKE, IKZF1, IL11RA, IL12B, IL12RB1, IL12RB2, IL13RA1, IL1RAP, IL21, IL22, IL2RG, IL6R, INPP5D, INPPL1, INS, INSR, IRAK1, IRS1, IRS2, ITGB1, ITGB2, ITLN1, ITPR1, ITPR2, JAK1, JAK2, JAK3, KCNJ3, KDM6B, KDR, KIR3DL1, KNG1, KRT18, LAMTOR4, LCAT, LDHA, LDHC, LEF1, LEP, LIN54, LMNB1, LOX, LRP5, LRP6, MADCAM1, MAP2K1, MAP2K2, MAP2K3, MAP2K4, MAP2K6, MAP2K7, MAP3K11, MAP3K5, MAP3K7, MAP3K8, MAPK1, MAPK3, MAPK8, MAPK9, MBL2, MFN2, MICA, MICB, MIF, MMP12, MSLN, MSX2, MTDH, MTHFR, MUC1, MYC, MYL12B, MYL9, MYLK, MYSM1, NBN, NDRG2, NEDD9, NEUROD1, NKX2-1, NLRP3, NNAT, NOD2, NOS1, NOS2, NOX1, NPHP3, NRARP, NRAS, NTF3, NXNL1, OTOA, PAK1, PAK2, PCK2, PDGFA, PDK2, PDPK1, PIK3C2A, PIM1, PIP5K1C, PLAT, PLAU, PLCG1, PLD1, POLB, PPP1R15A, PRF1, PRKCA, PRKCB, PRKCD, PRL, PROK2, PSMD9, PSTPIP1, PTEN, PTGIS, PTGS2, PTK2B, PTPRR, PYCARD, RAB11FIP3, RAB3IP, RAC1, RAD54L, RAF1, RALGDS, RASGRF1, RASGRP1, RASGRP2, RASSF1, RASSF5, RB1, RDH16, RHEB, RIPK1, RIPK2, ROCK2, RORB, RORC, RPE65, RPS6KA5, RPTOR, SERPINE1, SERPINF1, SFRP1, SH2B1, SHBG, SHC1, SHH, SKIL, SKP1, SLC26A6, SLC27A1, SLC2A9, SLC9A1, SMAD2, SMAD3, SMAD4, SMARCC2, SNAP23, SNCA, SOCS3, SOS1, SOST, SPP1, SRC, SRF, STAT1, STAT3, STAT5A, STAT6, STK11, STK4, SV2A, SYCP3, SYK, TAS1R1, TBX21, THY1, TIMP1, TLR10, TLR3, TLR4, TLR6, TNF, TNFRSF10D, TNFRSF11A, TNFRSF11B, TNFRSF8, TNFSF11, TNFSF13, TNKS, TNNT2, TOPBP1, TP53, TP53AIP1, TP63, TPM1, TPT1, TRADD, TRAF2, TRAF3IP2, TRAF6, TRH, TRPM8, TSPY1, UCN, VIPR1, WASF1, WASF2, WNT3A, WNT4, WRN, WWTR1, XBP1, XDH, YAP1

Column: 41467_2024_48953_MOESM6_ESM.xlsx-Table_S3-3-Unnamed_29
Genes (376): ACTB, ACVR1B, ADAM10, ADAMTS1, ADIPOQ, ADIPOR1, ADK, AGPAT2, AGTR1, AKT1, AKT2, APOB, APP, AQP1, AR, ATF4, ATG5, ATP6V1B1, ATR, AURKA, AURKB, AVPR1A, BAG1, BAK1, BBS5, BCL2L1, BCL2L10, BCL2L11, BDKRB2, BID, BMAL1, BMI1, BRCA2, BSG, BTLA, BTRC, CACNA1A, CACNA1E, CAMKK2, CAPN1, CARD11, CARS1, CASP1, CASP3, CASP7, CASP8, CASP9, CAVIN1, CCL11, CCL2, CCN2, CCNA2, CCND1, CCND2, CCR3, CCR5, CCR7, CD19, CD34, CD36, CD3D, CD3E, CD3G, CD44, CD55, CD79A, CD80, CD86, CDC27, CDC42, CDH1, CDH5, CETP, CGA, CHEK1, CHUK, CLEC4M, CLEC7A, CLSPN, CNTN2, COL9A2, CPB2, CREB1, CREBBP, CREM, CSF1, CSF2, CSF3, CSRP3, CST3, CTLA4, CTNNB1, CTNND1, CTSS, CX3CL1, CXCL1, CXCL2, CXCL5, CXCL8, CYBA, CYP1B1, DAXX, DCAF1, DDR1, DEFB4A, DLL1, DLL4, DMD, DRD1, DSC1, DVL1, DVL2, E2F1, E2F3, EGFR, ELANE, ELK1, ELK4, EP300, EPAS1, ERBB2, ERBB4, ESR1, ETS1, EYS, F2R, F5, FADD, FAF1, FASLG, FCER1G, FDFT1, FLG, FLT3LG, FNBP1L, FNTA, FOS, FOXA2, FOXC1, FOXO1, FOXO3, FYN, FZD5, FZR1, GLP1R, GNA13, GNA15, GNAI1, GNAS, GRAP2, GRB2, GRIN2B, GRIP1, GSK3B, GYS2, GZMA, HAS1, HES1, HGF, HIF1A, HMCN1, HMGB1, HOXA10, HOXA9, HRAS, HRH4, HSP90B1, HSPD1, HTR2B, HTR3A, HTR6, ICAM1, ICOS, ID2, IDH2, IFNA1, IFNB1, IFNG, IFNGR1, IFT74, IGF1, IGF1R, IGF2, IKBKB, IKBKE, IKBKG, IL12A, IL12RB1, IL13RA1, IL1RN, IL27RA, IL2RG, IL6R, INS, IQGAP1, IRAK1, IRS1, IRS2, ITGA2B, ITGAL, ITGB1, ITGB7, ITPR1, JAG1, JAK2, KDM1A, KDR, KEAP1, KIF3A, KIR3DL2, LAMC2, LBP, LDHA, LDLR, LEP, LIPE, LRP5, LRP8, MAD2L1, MAP2K1, MAP2K2, MAP2K3, MAP2K4, MAP2K6, MAP2K7, MAP3K5, MAP3K7, MAP3K8, MAPK1, MAPK3, MAPK8, MAPK9, MAPKAP1, MARVELD2, MBL2, MC2R, MCL1, MDM2, MICA, MLST8, MPO, MTOR, MUC1, MUC4, MYB, MYC, NBN, NCSTN, NFKBIA, NINL, NKX2-2, NLRP1, NLRP3, NOS2, NOS3, NPHP4, NPY, NR1H3, NR3C1, NR4A1, NR4A2, NTF4, PACSIN3, PAK1, PARK7, PDE4A, PDGFD, PDPK1, PGR, PIK3CG, PLA2G4A, PLCG1, PLCG2, PLG, PLK1, PLN, PMS2, POSTN, POU1F1, PPARA, PPARGC1A, PPARGC1B, PREX2, PRF1, PRICKLE1, PRKAA1, PRKCB, PRL, PRSS1, PTK2, PTK2B, PTTG1, RAB11A, RAB4A, RAC1, RAF1, RAP1A, RASGRF1, RASGRP1, RASGRP4, RASSF4, RBBP7, RBBP8, RBPJ, RELB, ROCK2, RPS6KA5, RPS6KB1, RXRA, S100A8, SERPINC1, SERPINE1, SH2B1, SH3BP2, SHC1, SHH, SIGLEC8, SKP1, SKP2, SLAMF7, SLC4A2, SLC6A2, SMAD2, SMAD3, SMAD4, SNX10, SNX4, SOS1, SPN, SRC, STAT1, STAT2, STAT5B, STAT6, STRA8, SUFU, SYK, TAC1, TAS1R3, TBK1, TGFA, TGM2, TGS1, THBD, TIMP1, TLR4, TNC, TNF, TNFAIP3, TNFRSF10C, TNFRSF11B, TNFSF11, TNFSF13, TNFSF13B, TNNI3, TOPORS, TP53BP1, TRA, TRADD, TRAF1, TRAF2, TRAF3, TRB, TULP1, TWIST1, VCP, VNN2, VPS13A, VTCN1, WAS, WASF2, WNT3A, WRN, XYLT1, ZAP70, ZWILCH

Column: 41467_2024_48953_MOESM6_ESM.xlsx-Table_S3-3-Unnamed_30
Genes (373): ACE2, ACTG1, ACTL6A, ACVR1C, ADRA2A, ADRB3, AGER, AHR, AICDA, AKR1B1, AKT1, ALK, AMELX, AR, AREG, ATF2, ATP1A2, AVPR1A, BARD1, BBC3, BBS4, BCAR1, BDKRB2, BGLAP, BID, BIRC5, BLNK, BRCA1, BRIP1, BSG, BTC, C3, CA2, CAMP, CASP1, CASP10, CASP3, CASP9, CBL, CCL2, CCL3, CCL5, CCN1, CCND1, CCND3, CCR4, CCR5, CD14, CD38, CD3D, CD3E, CDC42, CDCA8, CDH1, CDKN1A, CDKN2C, CEBPB, CEP170, CEP290, CER1, CFAP52, CGA, CHEK1, CHEK2, CIITA, COL10A1, COL9A1, CSF2, CSRP3, CTLA4, CTNNB1, CTSK, CTSS, CXCL1, CXCL8, CXCR4, CYP11A1, CYP2J2, CYP3A4, CYSLTR1, DAG1, DEFB1, DLGAP5, DLL1, DLL4, DRD2, DSC2, DVL1, DYNC2LI1, E2F1, E2F2, EDNRA, EDNRB, EGFR, EIF4A1, ELANE, ELK4, ELP1, EP300, EPHB3, EPO, EPOR, ERAP2, ERBB2, ERBB3, ERBB4, ESR1, ETS1, EXO1, F2, FADD, FASLG, FCER1A, FCER1G, FCER2, FCGR3A, FGD1, FGF21, FGF7, FGFR2, FOS, FOXM1, FOXN1, FOXO1, FOXO3, FRAT1, FYN, GGA2, GLI1, GNA11, GNA12, GNA15, GNAI1, GNAI2, GNAQ, GNRHR, GRB2, GRIN2B, GRIP2, GSK3B, HAVCR1, HBEGF, HECW2, HES1, HEY2, HGF, HIF1A, HK2, HLA-A, HRAS, HRH2, HRH3, HSF1, HSP90B1, HSPB1, HSPD1, HTR2A, HTRA2, IDO1, IFNA1, IFNG, IFNGR1, IGF1, IGF1R, IGF2, IGFBP5, IKBKB, IL12B, IL12RB2, IL17RA, IL23R, IL27, IL27RA, IL2RG, INPP5D, INS, INSR, IQGAP1, IRAK1, ITGA2B, ITGAV, ITGB1, ITPR1, JAG1, JAK1, JAK2, JAK3, JAM3, KDR, KIF3A, KISS1R, KIT, LAMP2, LCK, LDHA, LDLR, LPAR2, LPAR3, LRP6, MAP2K1, MAP2K2, MAP2K3, MAP2K4, MAP2K5, MAP2K6, MAP2K7, MAP3K5, MAP3K7, MAP3K8, MAPK1, MAPK3, MAPK8, MAPK9, MC4R, MCL1, MEF2A, MICB, MIF, MS4A1, MSLN, MTHFR, MTOR, MUTYH, MYB, MYC, MYLK, MYO6, MYOZ2, NBN, NCAM1, NFAT5, NGF, NGFR, NLRP3, NOS1, NOS2, NOS3, NOTCH4, NOX3, NR3C1, NR4A1, NSF, NTF3, NTRK2, PAK1, PARP1, PATJ, PDCD1, PDE8B, PDGFB, PDPK1, PENK, PIK3CG, PKD2, PLAU, PLCG1, PNOC, PPARGC1A, PPBP, PRF1, PRKCA, PRKCB, PRKCD, PRKDC, PRO2268, PROS1, PRPF8, PTGDR2, PTGDS, PTGS2, PTK2, PTK2B, PTTG1, PXN, PYCARD, RAB11FIP5, RAB40B, RAC1, RAC2, RALGDS, RAP1A, RASAL1, RASGRP1, RASSF1, RASSF2, RASSF5, RASSF6, RBBP8, RBPJ, RCE1, RELA, RELB, RETN, RIPK1, ROCK1, RORA, RPS6KA4, RPS6KA5, S100A10, S100A12, S100A7, SDC1, SDC4, SERPINC1, SERPINE1, SFRP1, SH2B2, SHBG, SHC1, SLC1A2, SLC22A3, SLC2A2, SLC7A11, SMAD2, SMAD4, SMAD5, SMO, SOCS1, SP1, SPDEF, SPN, SPP1, SRC, SREBF1, ST3GAL5, STAT1, STAT3, STAT6, STK11IP, STX10, STX6, TAB2, TBX21, TCAP, TERT, TGFA, THPO, TIMP1, TIMP2, TIRAP, TNF, TNFAIP3, TNFRSF10B, TNFRSF14, TNFRSF17, TNFRSF6B, TNFSF13, TNFSF13B, TNFSF15, TNKS2, TNS1, TP53, TP53BP1, TP53BP2, TP73, TPH1, TPM1, TPO, TRA, TRADD, TRAF2, TRAF3, TRB, TSLP, UBE2L3, UBE3A, VIM, VPREB1, WAS, XPO1, YBX2, YY1, ZNF423

Column: 41467_2024_48953_MOESM6_ESM.xlsx-Table_S3-3-Unnamed_31
Genes (355): ABCB1, ABL1, ACLY, ACTL6B, ADIPOR2, ADORA3, ADRB3, AFMID, AGER, AKT1, AMH, ANKRD1, AQP2, AR, ATRIP, B2M, BBS9, BCL10, BCL2L11, BCL2L12, BDKRB2, BECN1, BLNK, BMAL1, BMI1, BMPR1A, BRCA1, CABIN1, CACNB2, CALD1, CARTPT, CASP1, CASP2, CASP3, CASP4, CASP8, CASP9, CCAR2, CCL2, CCL28, CCL5, CCN2, CCNB1, CCND1, CCND2, CCNH, CCR4, CCR5, CCR7, CD1A, CD244, CD34, CD36, CD38, CD3D, CD3E, CD3G, CD80, CD99, CDC42, CDH1, CDH2, CDH23, CDH5, CDKN1A, CDKN1B, CDKN2A, CFL1, CHEK2, CNN1, CREB1, CTNNA2, CTNNB1, CTSK, CUL2, CXCL2, CXCL5, CXCL6, CXCR4, CYBB, CYP11A1, CYP19A1, CYP7A1, DAPK1, DAXX, DFFA, DGKZ, DRD3, DVL1, DYNC2LI1, E2F1, E2F3, EDNRA, EFNA2, EGFR, EGR1, EIF4E, EIF4EBP1, EIF4EBP3, ELANE, ELK1, ELK4, EP300, EPHB2, EPHX1, ERBB2, ERBB3, ERBB4, ESR1, ETS2, F11R, F2R, F8, FADD, FADS2, FASLG, FBXO5, FCER1G, FCGR3B, FGF1, FGF2, FGF23, FGF7, FLT1, FOS, FOXO1, FOXO3, FPR2, FRAT1, FYN, GATA3, GDNF, GNA13, GNAI1, GNAI2, GNAI3, GNAQ, GNAS, GOLGA4, GPAT3, GRAP2, GRIN2A, GSK3B, HEY2, HFE, HGF, HIF1A, HK1, HLA-B, HLA-DRB3, HPN, HSF1, HSP90B1, HSPB1, HTR2B, ICAM1, ICAM3, ICOS, IFNB1, IFNGR1, IFNGR2, IGF1, IGF1R, IGFBP4, IGFBP5, IGLL1, IKBKB, IL12A, IL12B, IL12RB1, IL12RB2, IL13RA1, IL17A, IL17F, IL1RAP, IL22RA2, IL27, IL2RA, IL2RG, IL6, ILK, INS, INSR, IRAK1, IRS1, IRS2, ITPR1, JAG1, JAK1, JAK2, JAK3, KDR, KLRB1, KNG1, LAMP1, LDHA, LDLR, LMNB1, LOXL1, LPAR3, LRP5, LRP6, LY96, LYL1, MALT1, MAP1LC3B, MAP2K1, MAP2K2, MAP2K3, MAP2K4, MAP2K6, MAP2K7, MAP3K10, MAP3K5, MAP3K7, MAP3K8, MAPK1, MAPK3, MAPK7, MAPK8, MAPK9, MBL2, MC1R, MCL1, MEN1, MIF, MIS12, MLST8, MPL, MS4A2, MSRA, MSX1, MTOR, MUC1, MYC, MYD88, NAPA, NBN, NEK2, NEUROD1, NFKB2, NGFR, NKX2-1, NLRP3, NOD1, NOS2, NRAS, NTF3, OXTR, PAK1, PCDH15, PCNT, PDGFD, PDK2, PDPK1, PELP1, PLCG1, PLD2, PLK1, PMS2, POF1B, PPP1R14A, PREX1, PREX2, PRKCA, PRKCB, PRKCD, PRKCE, PRKCG, PRL, PROS1, PTEN, PTK2, PTK2B, PTTG1, PYCARD, RAB27A, RAB8A, RAC1, RAP1A, RARG, RASAL2, RASGRF1, RASGRP1, RASSF3, RASSF6, RB1, RBBP8, RIGI, RIPK1, RP2, RPS6KA1, RPS6KA5, RTEL1, S100A12, S1PR3, SELE, SERPINA1, SERPINA10, SERPINE1, SHARPIN, SHC1, SIN3A, SLC2A1, SLC6A4, SLIT2, SMAD2, SMAD3, SMAD4, SOS1, SRC, STAR, STAT1, STAT3, STAT5A, STAT5B, STK11IP, STX4, SYK, TAS1R2, TBK1, TCF3, TEAD1, TEKT2, TERT, TGFA, TIMP2, TIRAP, TLR4, TNF, TNFRSF10A, TNFRSF11A, TNFRSF4, TNFSF10, TNFSF13B, TNFSF14, TP53, TRA, TRADD, TRAF2, TRAF3, TRAF6, TRB, TSHR, UIMC1, VARS1, VCL, VIM, WIF1, WNT3A, WNT4, WNT7A, XDH, ZAP70, ZFP36

Column: 41467_2024_48953_MOESM6_ESM.xlsx-Table_S3-3-Unnamed_32
Genes (336): ACACA, ACE2, ACP5, ADCYAP1R1, ADIPOQ, ADORA1, AKT1, AMH, AQP1, AQP4, AR, ARFRP1, ARNT, ATF1, ATP1A1, BAK1, BARD1, BBS9, BCL2L1, BCL2L11, BIN1, BMPR1B, BRCA1, BUB3, C4A, CALCA, CALCR, CAMP, CAPN1, CARD11, CASP1, CASP2, CASP3, CASP8, CASP9, CASR, CAST, CBL, CCL2, CCND1, CCND2, CCND3, CCR4, CCR7, CD14, CD34, CD36, CD3D, CD3E, CD47, CD80, CD81, CD8A, CDC42, CDC73, CDH1, CDKN1B, CDKN2A, CEP192, CHEK2, CHUK, CPN1, CREB1, CREBBP, CTLA4, CTNNA1, CTNNB1, CTSS, CXCL1, CXCL16, CXCL6, CXCR2, CXCR4, CYBA, CYBB, DAZ1, DEPTOR, DFFB, DGKZ, DLL1, DLL3, DLL4, DRD4, DVL3, E2F1, EDNRB, EFNA1, EGFR, EGR1, EIF2B1, EIF4E, ELK4, EP300, EPAS1, EPS8, EPX, ERBB2, ERBB3, ERBB4, F2R, F9, FBXO40, FCER1G, FGF2, FOS, FOXO1, FOXO3, FPR1, FZD7, GADD45B, GCKR, GJA1, GJA5, GLI1, GNA11, GNAI1, GNAQ, GNAS, GPER1, GRAP2, GRB2, HECW1, HEY1, HGF, HIF1A, HLA-DRB1, HLA-G, HMMR, HRAS, HRH1, HSD17B3, HSF1, HSP90B1, HSPG2, IBSP, ICOS, IDO1, IFNB1, IFNGR2, IGF1, IGF1R, IGF2, IGFBP2, IGFBP3, IKBKB, IKBKG, IL12B, IL17A, IL17RA, IL1RAP, IL22, IL2RA, IL33, INPP5D, INS, IRAK1, IRAK3, IRS1, IRS2, ITGAL, ITGB1, ITGB3, ITPR1, JAG2, JAK1, JAK2, JAK3, KDR, KIF1B, KIFAP3, KLK7, KLRC1, KLRK1, LAMTOR1, LEPR, LGALS1, LGALS3, LIPC, LIPE, LRP5, LRP6, MAP1LC3B, MAP2K1, MAP2K2, MAP2K3, MAP2K4, MAP2K6, MAP2K7, MAP3K11, MAP3K14, MAP3K5, MAP3K7, MAP3K8, MAPK1, MAPK3, MAPK8, MAPK9, MC2R, MCL1, MICA, MIF, MKNK1, MLANA, MLH1, MME, MRC1, MSX1, MTOR, MUTYH, MYBL2, MYC, MYD88, MYH14, NAMPT, NCK2, NEK8, NGFR, NHEJ1, NLRP3, NOS2, NOX4, NR1I2, NRAS, NRTN, NT5E, NTN1, NTSR1, OCLN, P2RX7, P2RY1, PAEP, PAK1, PCDH15, PDE4A, PDE4B, PDGFB, PDGFC, PDK2, PDPK1, PDPN, PFKM, PGGT1B, PGK1, PGM1, PIK3R1, PKP1, PLAU, PLCG1, PMS1, POMC, PPARA, PRDM1, PREX1, PRF1, PRKAR1A, PRKCB, PRKCD, PRKCE, PRSS1, PTEN, PTGS2, PTH1R, PTK2, PTK2B, PXN, RAC1, RACK1, RAF1, RAG1, RALGDS, RAP1A, RARS1, RASGRP1, RASSF10, RASSF4, REPS2, RETN, RIPK2, ROCK2, RP1, RPS6KB1, RXRA, RYR2, S100A12, SDCBP, SELE, SERPINF1, SESN1, SHC1, SLC18A3, SLC22A2, SLC2A1, SLC3A2, SLC5A5, SMAD3, SPP1, SRC, SREBF1, SRF, STAT1, STAT3, STAT5A, STAT6, STK11, SYK, SYNGAP1, TAS2R1, TBK1, TBX3, TBXA2R, TERT, TGFA, TIRAP, TLR4, TNF, TNFRSF10D, TP53, TPM1, TPSAB1, TRA, TRADD, TRAF2, TRAF3, TRAF5, TRAF6, TRPM8, TSHB, TSPAN8, TTK, VAMP8, WASF2, WFS1, WNT11, WNT3A, XYLT1, ZFP36
